Paper: PMC9699120
Gene lists read by software from the paper's tables and supplementary files (Rummagene). Names were converted to human gene symbols, whatever the organism studied; row order is not kept.

Column: ijms-23-13877.nxml--Biomarker
Caption: that may be involved in the pathogenesis or risk of PDA are summarized in **Table 2**  Potential biomarkers involved in PDA pathogenesisTNF-αIL-1IL-6IL-8, IL-10, MIP-1αIL-15IL-17GDF-15ΜCP-1PGDH
Genes (5): IL17A IL15 IL6 GDF15 IL1B
